Gene lists read by software from the paper's tables and supplementary files (Rummagene). Names were converted to human gene symbols, whatever the organism studied; row order is not kept.

Genes (2461): A2M, AATF, ABAT, ABCA2, ABCA3, ABCA8, ABCC4, ABCC9, ABCD2, ABCG1, ABCG4, ABHD14B, ABLIM2, ABLIM3, ABRACL, ABRAXAS1, ABTB2, ABTB3, ACBD5, ACHE, ACKR1, ACOX1, ACP1, ACSBG1, ACSL1, ACSL6, ACSS1, ACTL6A, ACTL6B, ADA, ADA2, ADAM22, ADAMTS20, ADAMTS4, ADAMTS8, ADAMTSL1, ADAMTSL4, ADAP1, ADARB2, ADAT2, ADCY1, ADCY5, ADCY8, ADCYAP1R1, ADD2, ADGRA1, ADGRB1, ADGRB2, ADGRB3, ADGRG1, ADGRL1, ADGRV1, ADM, ADM5, ADORA1, ADRA1A, ADRA2A, AFAP1, AFF2, AFF3, AFMID, AGAP1, AGAP2, AGAP3, AGO4, AGT, AGTRAP, AHCY, AHRR, AJAP1, AJM1, AJUBA, AK1, AK2, AKAP11, AKAP6, AKR1C1, AKR1C2, AKR1C3, ALCAM, ALDH1A1, ALDH1B1, ALDH1L1, ALDH3B1, ALDH5A1, ALK, ALPL, ALYREF, AMER2, AMER3, AMIGO1, AMIGO2, ANK1, ANK2, ANK3, ANKFN1, ANKIB1, ANKRD12, ANKRD18A, ANKRD18B, ANKRD33B, ANKRD36C, ANKRD44, ANKRD46, ANKRD50, ANKRD55, ANKS1A, ANKS1B, ANKS6, ANLN, ANO2, ANO8, ANP32A, ANP32B, ANP32E, ANXA11, AOC2, AP3B1, APBA1, APBA2, APBB1, APC, APC2, APEX2, APLP1, APOBEC3C, APOL4, AQP4, ARAP2, ARFGEF3, ARHGAP10, ARHGAP11A, ARHGAP15, ARHGAP19, ARHGAP20, ARHGAP23, ARHGAP31, ARHGAP35, ARHGAP45, ARHGAP6, ARHGDIG, ARHGEF12, ARHGEF16, ARHGEF39, ARHGEF4, ARHGEF9, ARID3A, ARID3B, ARK2C, ARL10, ARL15, ARL4A, ARL8A, ARL9, ARNT2, ARPP21, ARRB1, ARSI, ART5, ASAH1, ASB8, ASCL1, ASF1B, ASH1L, ASIC1, ASIC2, ASPHD1, ASPHD2, ASXL3, ATAD2, ATAD5, ATAT1, ATCAY, ATF3, ATF7IP2, ATL1, ATOSA, ATP10B, ATP1A2, ATP1A3, ATP1B1, ATP1B2, ATP2B2, ATP2B3, ATP2B4, ATP6V0E2, ATP6V1A, ATP8A1, ATP8A2, ATP9A, ATXN1, AUNIP, AURKA, AURKB, B3GALT2, B3GAT1, B3GAT2, B3GNT4, B3GNT8, B4GALNT1, B4GALNT3, B4GAT1, BACE1, BACH2, BAG3, BAIAP2L1, BAIAP3, BAMBI, BASP1, BAZ1A, BBOX1, BCAM, BCAN, BCAT1, BCAT2, BCL11A, BCL11B, BCL2L12, BEAN1, BEND6, BHLHE22, BHLHE41, BICD1, BICDL1, BICRAL, BIRC5, BLCAP, BLM, BLTP1, BMAL1, BMERB1, BMP5, BMPR2, BOLA3, BORA, BRCA1, BRCA2, BRD10, BRINP1, BRIP1, BRSK1, BRSK2, BRWD1, BSN, BST2, BTBD8, BTNL9, BUB1, BUB1B, C11orf87, C11orf96, C14orf132, C18orf54, C1QL1, C1QL2, C1QL3, C1QTNF4, C20orf203, C20orf204, C20orf96, C21orf58, C22orf42, C2CD2, C2CD2L, C2orf72, C2orf80, C3orf70, C4A, C4B, C4orf50, C5orf34, C6orf132, CA10, CA12, CAB39L, CACNA1B, CACNA1C, CACNA1E, CACNA1G, CACNA1I, CACNA2D1, CACNA2D2, CACNA2D3, CACNA2D4, CACNB1, CACNB2, CACNB3, CACNG1, CACNG2, CACNG4, CACNG5, CACNG7, CACNG8, CAD, CADM2, CADM3, CADM4, CADPS, CALB2, CALML4, CALN1, CAMK1D, CAMK2A, CAMK2B, CAMK2G, CAMK2N1, CAMK2N2, CAMK4, CAMSAP1, CAMSAP3, CAPN14, CASK, CASKIN1, CASP6, CASP7, CASQ1, CASTOR2, CBARP, CBFA2T3, CBFB, CCDC122, CCDC136, CCDC150, CCDC152, CCDC160, CCDC170, CCDC18, CCDC184, CCDC3, CCDC33, CCDC34, CCDC69, CCDC77, CCDC85A, CCDC9B, CCN1, CCNA2, CCNB1, CCNB2, CCNE1, CCNF, CCPG1, CCSAP, CD200, CD24, CD36, CD55, CD74, CDC20, CDC25A, CDC25C, CDC42, CDC42EP4, CDC45, CDC6, CDC7, CDCA2, CDCA3, CDCA4, CDCA5, CDCA7, CDCA7L, CDCA8, CDH1, CDH12, CDH13, CDH22, CDH4, CDH6, CDH8, CDH9, CDK1, CDK2, CDK5R1, CDK5R2, CDKL2, CDKL5, CDKN2A, CDKN2D, CDKN3, CDS1, CDS2, CDT1, CELF3, CELF4, CELF5, CELSR3, CEMIP2, CEND1, CENPA, CENPE, CENPF, CENPH, CENPK, CENPM, CENPN, CENPU, CENPW, CEP128, CEP135, CEP152, CEP170, CEP55, CEP78, CEP85, CER1, CFAP107, CFAP20DC, CFAP95, CHAF1A, CHAF1B, CHCHD7, CHD3, CHD5, CHEK1, CHEK2, CHGA, CHGB, CHN2, CHPF, CHRAC1, CHRM2, CHRM3, CHRM4, CHRNA4, CHRNB2, CHST1, CHST3, CHTF18, CILP, CIT, CKAP2, CKAP2L, CKS1B, CKS2, CLASP2, CLDN10, CLDN6, CLIC1, CLIP2, CLIP3, CLN6, CLSPN, CLSTN3, CLVS1, CLVS2, CLYBL, CMC1, CMIP, CMTM7, CNFN, CNGB1, CNIH3, CNN1, CNR1, CNTN1, CNTN5, CNTNAP4, CNTNAP5, COBL, COL17A1, COL18A1, COL21A1, COL2A1, COL4A6, COL9A1, COMMD4, CORO2B, CORO7, COXFA4L2, CPAMD8, CPE, CPEB2, CPEB3, CPEB4, CPLX1, CPLX2, CPNE4, CPNE5, CPS1, CPSF3, CPVL, CRABP1, CRABP2, CRACD, CRACR2B, CRB1, CREG2, CRHR2, CRMP1, CRYAB, CRYBA1, CRYBB1, CRYBG2, CSDC2, CSGALNACT1, CSMD1, CSMD3, CSPG5, CSRNP2, CSRNP3, CSRP1, CSRP2, CTF1, CTIF, CTNNA2, CTNNAL1, CTNND2, CTPS1, CTSC, CTSV, CTTNBP2, CX3CL1, CXADR, CXCL14, CXCL16, CYBA, CYGB, CYLD, CYP26A1, CYP27C1, CYP4X1, CYRIA, CYS1, CYYR1, DAB1, DACH2, DACT1, DACT3, DARS2, DAXX, DBF4, DBF4B, DCHS1, DCHS2, DCLK1, DCLK2, DCT, DCTPP1, DCX, DDAH1, DDIAS, DDN, DDR2, DDX11, DDX25, DDX50, DEAF1, DECR1, DEPDC1, DEPDC1B, DEPTOR, DERA, DGKI, DHFR, DIP2B, DIP2C, DIRAS1, DIRAS2, DISP2, DISP3, DKC1, DKK3, DLG2, DLG4, DLG5, DLGAP1, DLGAP2, DLGAP3, DLGAP5, DLK2, DLX1, DLX2, DLX5, DLX6, DMAC1, DMC1, DMKN, DMRTA1, DMRTA2, DMTN, DNA2, DNAH2, DNAJC2, DNAJC5, DNAJC6, DNAJC9, DNASE1L2, DNER, DNM1, DNM3, DOC2B, DOCK3, DOCK4, DOCK6, DOK4, DOK5, DOK6, DOP1A, DPCD, DPF3, DPP10, DPP6, DPPA4, DPYSL2, DPYSL3, DRP2, DSC2, DSC3, DSCAM, DSCAML1, DSCC1, DSN1, DSP, DTL, DTX1, DUSP1, DUSP26, DUSP4, DUSP8, DYNC1I1, DYNC2I2, DZIP1L, E2F2, E2F7, E2F8, EBF1, EBF3, EBF4, EBNA1BP2, ECEL1, ECHDC3, ECM2, ECT2, EDIL3, EEF1A2, EEF1B2, EFEMP1, EFNA1, EFNA4, EFNB3, EFS, EGF, EGR1, EGR3, EHBP1L1, EIF2S3, EIF4EBP1, ELAPOR1, ELAVL3, ELAVL4, ELF4, ELFN2, ELMO1, ELMOD1, EMB, EME1, EMID1, EMILIN3, EML3, EML5, EML6, EMX2, ENC1, ENHO, ENO2, ENOSF1, ENOX1, ENPP1, ENTPD2, ENTREP1, ENTREP3, ENY2, EPB41L1, EPB41L2, EPB41L4B, EPC1, EPHA10, EPHA3, EPHA5, EPHB1, EPHB2, EPHB4, ERAP2, ERBB4, ERC1, ERC2, ERCC6L, ERF, ERLIN1, ERO1B, ESPL1, ESYT1, ETFB, EVA1C, EVI5L, EXO1, EXOSC8, EXOSC9, EYA2, EZH2, F10, F3, FAAH, FABP3, FABP7, FAH, FAIM2, FAM107A, FAM110B, FAM111B, FAM117B, FAM131A, FAM131B, FAM161B, FAM168A, FAM171A2, FAM171B, FAM181B, FAM184A, FAM20C, FAM219A, FAM222A, FAM234B, FAM50B, FAM78B, FAM86B1, FANCA, FANCB, FANCD2, FANCG, FANCI, FAT4, FBL, FBLL1, FBLN5, FBN2, FBXL16, FBXL17, FBXO17, FBXO25, FBXO41, FBXO5, FBXW4, FCHO1, FCHSD2, FEN1, FEZ1, FEZF2, FGD3, FGF1, FGF11, FGF14, FGF19, FGF8, FHIP2A, FHOD1, FIBIN, FIGNL2, FIRRM, FKBP5, FLRT1, FLT4, FMN2, FMNL1, FNBP1L, FNDC4, FOS, FOSB, FOXI3, FOXM1, FOXN3, FOXO3, FOXO6, FOXP4, FRAT1, FRMD3, FRMPD3, FRMPD4, FRRS1L, FRY, FSCN2, FSTL4, FSTL5, FUCA2, FUT4, FUT7, FUT9, FXN, FXYD7, FZD2, GAB2, GABBR1, GABBR2, GABRA1, GABRA2, GABRA3, GABRA5, GABRB2, GABRB3, GABRG1, GABRG3, GABRR1, GAD1, GAD2, GALM, GALNT12, GALNT14, GALNT15, GALNT5, GALNT8, GALNT9, GALNTL6, GAP43, GAPDH, GAR1, GARNL3, GAS2L2, GASK1A, GBX2, GDAP1L1, GDF7, GDI1, GDPD1, GEN1, GFAP, GFOD1, GGCT, GINS1, GINS2, GINS3, GINS4, GJC1, GLB1L2, GLMP, GLRA2, GLRA3, GLYATL1, GMIP, GMNN, GMPS, GNAL, GNAO1, GNAZ, GNG2, GNG4, GNG5, GNG7, GNL2, GNL3, GNPTAB, GOLGA7B, GPATCH4, GPC1, GPC2, GPD1L, GPM6A, GPM6B, GPR12, GPR137B, GPR137C, GPR153, GPR155, GPR157, GPR158, GPR162, GPR179, GPR22, GPR26, GPR27, GPR45, GPR61, GPR85, GPRIN1, GPRIN3, GPX8, GRAMD1A, GRAMD1B, GREB1, GRIA1, GRIA2, GRIA3, GRIA4, GRID1, GRID2, GRIK1, GRIK2, GRIK3, GRIK4, GRIK5, GRIN1, GRIN2A, GRIN2B, GRIN2D, GRK4, GRK5, GRM1, GRM3, GRM4, GRM5, GRM7, GRTP1, GSG1L, GSTO1, GSTP1, GSX1, GTSE1, H2AC20, H2AX, H2AZ1, H2BC21, H2BC9, HAPLN2, HAS3, HASPIN, HAUS1, HAUS4, HAUS8, HCFC2, HCN1, HCN2, HCN4, HDAC1, HDAC4, HDC, HEATR5A, HEATR5B, HECTD4, HECW1, HELLS, HELT, HEPACAM, HERC1, HERC3, HERC6, HGFAC, HHIPL1, HIBCH, HID1, HIP1R, HJURP, HKDC1, HMGA1, HMGA2, HMGB2, HMGN2, HMGN5, HMMR, HMX3, HNRNPA1, HNRNPA1L3, HNRNPA2B1, HNRNPD, HNRNPH1, HNRNPM, HOPX, HOXA10, HPCAL1, HPCAL4, HPRT1, HRH1, HRK, HROB, HS3ST1, HS3ST5, HS6ST3, HSD11B1L, HSD17B2, HSF4, HSPA12A, HSPA1A, HSPB1, HTR5A, HTRA1, ICAM5, IDS, IER2, IFI44, IFI44L, IFIT2, IFIT3, IFITM10, IFITM2, IFT74, IGDCC3, IGF2BP1, IGF2BP3, IGFBP7, IGLON5, IGSF11, IGSF21, IGSF3, IGSF8, IGSF9B, IKBIP, IKZF1, IL1RAPL1, IL33, IMPA2, IMPDH2, INA, INAVA, INCENP, INHBB, INPP4A, INSYN1, INSYN2A, IQGAP3, IQSEC1, IQSEC2, IQSEC3, IRF2BPL, IRF3, IRX1, ISL1, ISLR2, ISYNA1, ITFG1, ITGA5, ITGA9, ITGB3BP, ITGB4, ITGB8, ITPR2, JAG2, JAK2, JAKMIP1, JAKMIP3, JMY, JPH3, JPH4, JPT2, JUNB, KALRN, KAT2B, KAZN, KBTBD11, KBTBD6, KBTBD7, KCNA2, KCNA3, KCNA5, KCNAB1, KCNB1, KCNC2, KCND2, KCND3, KCNF1, KCNH4, KCNH7, KCNH8, KCNIP1, KCNIP3, KCNIP4, KCNJ10, KCNJ3, KCNJ5, KCNJ6, KCNJ9, KCNK3, KCNK5, KCNK9, KCNMA1, KCNMB2, KCNN2, KCNN3, KCNQ2, KCNQ3, KCNS2, KCNS3, KCTD13, KCTD16, KCTD19, KCTD7, KCTD9, KDM4B, KDM6B, KHDRBS2, KIAA0232, KIAA0319, KIAA0513, KIAA1217, KIAA1549, KIAA1549L, KIDINS220, KIF11, KIF14, KIF15, KIF18A, KIF18B, KIF1A, KIF1B, KIF20A, KIF20B, KIF21A, KIF21B, KIF22, KIF23, KIF24, KIF26B, KIF2C, KIF3A, KIF3C, KIF4A, KIF5A, KIF5C, KIFAP3, KIFC1, KIFC2, KIRREL3, KLF12, KLF15, KLF4, KLF9, KLHDC8A, KLHDC8B, KLHL1, KLHL13, KLHL2, KLHL32, KLHL36, KMT2C, KNTC1, KPNA2, KRT19, KSR1, KSR2, L1CAM, LAMA1, LAMA2, LAMA4, LAMB3, LAP3, LBH, LCNL1, LDHD, LDLRAD4, LEF1, LGALS3BP, LGI2, LGI3, LHFPL3, LHFPL4, LHX1, LIFR, LIG1, LIMCH1, LIN28A, LIN28B, LIN7B, LINGO1, LINGO2, LIPG, LLGL2, LMAN1, LMBRD2, LMNB1, LMO1, LMTK3, LONRF2, LPAR6, LPIN3, LRATD1, LRCH2, LRFN2, LRFN5, LRIG1, LRP1, LRP1B, LRP4, LRP8, LRR1, LRRC3B, LRRC4B, LRRC4C, LRRC55, LRRC7, LRRC73, LRRC75A, LRRN2, LRRN3, LRRTM2, LRRTM3, LRRTM4, LRTM2, LSAMP, LSM11, LSM4, LSM6, LSR, LTA4H, LTBP3, LUZP2, LXN, LY6E, LY6G5C, LY6H, LYAR, LYNX1, LYSMD2, LYST, LZTS3, MACO1, MAD2L1, MADD, MAGEE1, MAGEL2, MAGI2, MAGOH, MAGOHB, MAMLD1, MAN1C1, MANEAL, MAP1LC3C, MAP2, MAP3K10, MAP3K19, MAP3K4, MAP3K9, MAP7D3, MAPK1IP1L, MAPK4, MAPK8, MAPK8IP1, MAPK8IP2, MAPRE2, MAPRE3, MAPT, MARCHF1, MARCHF3, MARCHF4, MARCHF9, MARK1, MARK4, MASP1, MAST1, MAST2, MAST4, MASTL, MAT2B, MATN3, MB21D2, MBNL3, MC4R, MCAM, MCC, MCF2L, MCF2L2, MCM10, MCM2, MCM3, MCM4, MCM5, MCM6, MCM7, MCM8, MDC1, MDGA1, MDGA2, MDK, ME3, MECOM, MEGF10, MEGF11, MEGF8, MEGF9, MEIS2, MEIS3, MELK, MESP1, METTL1, MFAP2, MFSD6, MGAT3, MGAT4C, MGAT5, MGAT5B, MGME1, MICAL3, MIDEAS, MINAR1, MIS18A, MIS18BP1, MIX23, MKI67, MKNK2, MLC1, MLLT11, MMD2, MMP15, MMP17, MMP24, MMP28, MMRN1, MMS22L, MND1, MNS1, MOAP1, MOB1A, MOV10, MOXD1, MPC1, MRE11, MROH1, MRPL11, MRPL22, MRPL51, MRPS15, MRPS27, MRPS9, MS4A6A, MSH6, MSTN, MT3, MTAP, MTBP, MTCL2, MTFR2, MTHFD1, MTMR4, MTMR7, MTMR9, MTSS1, MTSS2, MTURN, MTUS1, MTUS2, MUC12, MVB12B, MXD3, MXI1, MYB, MYBL1, MYBL2, MYCBP, MYCBP2, MYH7, MYO16, MYO18A, MYO19, MYO5A, MYORG, MYRF, MYT1, MYT1L, NACAD, NACC2, NALCN, NANOS1, NAP1L1, NAP1L3, NAPB, NASP, NAT16, NAV3, NBEA, NCAM1, NCAM2, NCAN, NCAPD2, NCAPG, NCAPG2, NCAPH, NCDN, NCKAP1, NCOA1, NCS1, NDC1, NDC80, NDFIP1, NDP, NDRG4, NDST3, NDUFAF8, NECAB1, NECAP1, NEDD4L, NEFH, NEGR1, NEIL3, NEK2, NEK3, NELL1, NEMP1, NET1, NEURL1, NEUROD2, NEUROD6, NEUROG1, NEUROG2, NEXMIF, NFASC, NFIA, NFIB, NFIX, NFKBIZ, NGEF, NIM1K, NIP7, NIPAL3, NKAIN2, NKAIN3, NLGN4X, NLRC5, NME1, NME4, NMNAT2, NMRAL1, NMRK2, NMU, NOB1, NOC3L, NOL4, NOP16, NOP56, NOP58, NOTCH1, NOVA1, NPAS2, NPAS3, NPAS4, NPM1, NPM2, NPM3, NPPA, NPPB, NPR2, NPTX1, NPTX2, NPTXR, NPY1R, NR2C2, NR4A2, NR6A1, NRCAM, NREP, NRG2, NRG3, NRIP3, NRM, NRN1, NRP1, NRSN1, NRXN1, NRXN2, NRXN3, NSG1, NSG2, NSMCE4A, NSMF, NSUN7, NT5DC1, NT5DC3, NTM, NTRK2, NTRK3, NTS, NTSR1, NUAK2, NUDCD3, NUDT1, NUDT15, NUDT3, NUDT5, NUF2, NUP107, NUP210, NUP35, NUP37, NUP62CL, NUP85, NUPR1, NUSAP1, NUTF2, NWD1, NWD2, NXPH1, NXPH4, NYAP1, NYAP2, OAF, OCA2, OCIAD2, ODAD2, ODC1, OIP5, OLFM1, OLFM2, OLFM3, OLIG1, OMG, OPCML, OPHN1, OPN3, OPRL1, OPRM1, OPTN, OR1F1, ORC1, ORC6, OSBP2, OSBPL3, OTOF, OTP, OTUD7A, OTX2, P2RX7, PA2G4, PABIR2, PABPC1, PABPC1L, PACS2, PACSIN1, PAG1, PAICS, PAK3, PAK5, PAK6, PALM, PALMD, PANX2, PAPPA, PAQR5, PARD3B, PARPBP, PAX8, PBK, PBX3, PCDH1, PCDH10, PCDH11X, PCDH11Y, PCDH17, PCDH19, PCDH8, PCDH9, PCDHA12, PCDHA2, PCDHA4, PCDHAC2, PCDHB8, PCDHGA10, PCDHGA11, PCDHGB4, PCDHGB6, PCLAF, PCNA, PCNX2, PCP4L1, PCSK1, PCSK1N, PCTP, PCYT1B, PDCD5, PDE1A, PDE1B, PDE2A, PDE3A, PDE3B, PDE4A, PDE4B, PDE4D, PDE4DIP, PDGFA, PDGFRA, PDGFRB, PDIK1L, PDLIM3, PDLIM7, PDZD2, PDZD4, PDZD7, PDZRN4, PEA15, PFAS, PFN1, PGAP1, PGM2L1, PHACTR1, PHACTR3, PHB1, PHEX, PHF19, PHF2, PHF21B, PHF24, PHLDA1, PHLDB2, PHYHD1, PHYHIP, PHYHIPL, PI15, PI16, PID1, PIERCE1, PIF1, PIK3CA, PIM1, PIMREG, PINK1, PIP4K2B, PITPNC1, PITPNM3, PJA2, PKD1, PKIA, PKMYT1, PKN3, PLA2G4C, PLAAT4, PLAGL1, PLAUR, PLCB2, PLCE1, PLCL1, PLCXD2, PLCXD3, PLD2, PLD5, PLEKHA2, PLEKHG5, PLEKHM3, PLIN2, PLK1, PLK4, PLP1, PLPP3, PLPPR1, PLPPR2, PLPPR3, PLPPR4, PLPPR5, PLSCR4, PLXDC1, PLXNA2, PLXNA3, PLXNA4, PLXNB3, PLXNC1, PMAIP1, PMFBP1, PMP2, PMP22, PNMA5, PNMA6F, PNMA8A, PNMA8B, PNN, PNP, PNPLA3, PNPLA4, PNPLA8, POC1A, PODN, PODXL, POLA1, POLA2, POLD1, POLD2, POLD3, POLE, POLE2, POLQ, POLR2L, POLR3K, PORCN, POU3F3, POU6F1, PPARA, PPAT, PPCDC, PPFIA2, PPFIA3, PPIA, PPID, PPIF, PPIH, PPM1K, PPM1L, PPP1R12B, PPP1R13B, PPP1R16B, PPP1R1B, PPP1R3F, PPP1R9B, PPP2R1B, PPP2R2B, PPP2R2C, PPP2R5B, PPP3CB, PRC1, PRDM12, PRDM4, PRDM8, PRDX4, PRDX6, PREX1, PRICKLE3, PRIM1, PRIM2, PRKACB, PRKAR2B, PRKCA, PRKCB, PRKCD, PRKCE, PRKCZ, PRNP, PROX1, PRPH, PRPS2, PRR11, PRR13, PRR5L, PRRT4, PRSS12, PRSS23, PRTG, PRUNE2, PSAP, PSD, PSD2, PSMC3IP, PSMG1, PSTPIP2, PTCHD1, PTGDS, PTGR1, PTN, PTPN2, PTPN5, PTPRM, PTPRN, PTPRN2, PTPRO, PTPRR, PTPRZ1, PTTG1, PUM3, PUS1, PUS7, PXYLP1, PYGM, QKI, QTRT2, RAB11FIP4, RAB13, RAB27B, RAB30, RAB31, RAB34, RAB38, RAB39B, RAB3A, RAB3C, RAB6A, RAB6B, RAB9B, RABGAP1L, RACGAP1, RACK1, RAD51, RAD51AP1, RAD54L, RAI2, RALGPS1, RALYL, RAN, RANBP1, RANBP3L, RAP1GAP2, RAP2A, RAPGEF4, RAPGEF5, RARRES2, RASD2, RASGEF1B, RASGEF1C, RASGRF1, RASGRP3, RASSF9, RBFOX1, RBFOX2, RBFOX3, RBMS3, RBMX, RBPMS, RBPMS2, RBSN, RCAN2, RCC1, RDH10, RDM1, REC8, RECQL4, REEP1, REEP4, RELL2, REPS2, RETREG1, RETREG2, REV3L, RFC2, RFC3, RFC4, RFC5, RFPL2, RFTN2, RFWD3, RGMB, RGS10, RGS17, RGS6, RGS7, RGS8, RHBDL3, RHOJ, RIMBP2, RIMKLA, RIMS1, RIMS3, RIMS4, RIN3, RIPOR2, RIT2, RMI2, RND1, RND3, RNF112, RNF157, RNF175, RNF19A, RNF24, RNF26, RNLS, ROBO1, ROBO2, RORA, RORB, RPA1, RPA2, RPA3, RPE65, RPF2, RPH3A, RPH3AL, RPL12, RPL22L1, RPL23A, RPL35, RPL41, RPL7A, RPL8, RPLP1, RPRM, RPS26, RPS3, RPS6, RPS6KA2, RPS6KL1, RPS7, RRAGD, RRM1, RRM2, RSL1D1, RSPO1, RTKN2, RTL6, RTN1, RTN2, RTN3, RTN4, RTP1, RUFY3, RUMY1, RUMY2, RUMY4, RUNDC3A, RUNDC3B, RUNX1T1, RUSC2, RUVBL1, RYR3, S100A13, S100A16, S100B, SAAL1, SACK1D, SACK1G, SACK1H, SAE1, SALL1, SALL3, SALL4, SAMD14, SAMD8, SAMHD1, SAPCD1, SAPCD2, SARAF, SARDH, SASS6, SBF1, SBF2, SBK1, SCAMP1, SCAMP5, SCD5, SCG2, SCG3, SCIN, SCML4, SCN1A, SCN2A, SCN2B, SCN3A, SCN3B, SCN4B, SCN5A, SCRG1, SCRT1, SCRT2, SCUBE2, SDC1, SDC3, SDC4, SDK1, SDSL, SEC11A, SEC14L6, SECISBP2L, SELENBP1, SELENOV, SEM1, SEMA3F, SEMA4A, SEMA5B, SEMA6C, SEMA6D, SEPTIN3, SEPTIN5, SEPTIN6, SERINC1, SERINC5, SERPINB6, SERPING1, SERPINI1, SERTAD4, SESTD1, SETBP1, SETD9, SEZ6, SEZ6L, SEZ6L2, SFMBT2, SFR1, SFRP4, SFRP5, SFXN2, SFXN3, SGCD, SGCG, SGIP1, SGO1, SGO2, SGSM1, SH3BP1, SH3BP5, SH3GL2, SH3GL3, SH3KBP1, SH3RF1, SH3RF2, SH3RF3, SHANK1, SHANK2, SHC4, SHCBP1, SHF, SHFL, SHISA2, SHISA4, SHISA7, SHISAL1, SHMT1, SHOX2, SHROOM2, SIAH3, SIM2, SIPA1, SIPA1L2, SIRT2, SIX4, SIX5, SKA1, SKA3, SKOR1, SKP2, SLA, SLAIN1, SLC12A5, SLC12A6, SLC13A4, SLC15A2, SLC16A9, SLC17A6, SLC1A1, SLC1A2, SLC1A3, SLC1A4, SLC1A5, SLC1A6, SLC22A17, SLC22A31, SLC24A2, SLC24A3, SLC25A13, SLC25A21, SLC25A42, SLC29A1, SLC2A4RG, SLC30A10, SLC30A2, SLC30A3, SLC32A1, SLC35E2B, SLC35F1, SLC35F4, SLC37A1, SLC37A4, SLC39A12, SLC40A1, SLC41A2, SLC43A3, SLC45A1, SLC45A3, SLC4A10, SLC4A3, SLC4A4, SLC4A8, SLC5A6, SLC6A1, SLC6A17, SLC6A6, SLC6A7, SLC6A9, SLC7A14, SLC8A2, SLC8A3, SLC9A6, SLC9A7, SLCO1C1, SLCO3A1, SLCO5A1, SLFN13, SLIRP, SLIT1, SLITRK1, SLITRK2, SLITRK3, SLITRK6, SMAD9, SMAP2, SMARCA2, SMARCD3, SMC4, SMCO3, SMIM1, SMIM10L2A, SMIM13, SMIM14, SMIM18, SMIM29, SMIM45, SMPD1, SMPD3, SNAP25, SNAP91, SNAPC1, SNCAIP, SNCB, SNN, SNPH, SNRK, SNRNP40, SNRNP48, SNRPA, SNRPB, SNRPD1, SNRPD2, SNRPD3, SNRPE, SNRPF, SNRPG, SNTG1, SNX32, SOBP, SOCS7, SORBS1, SORBS3, SORCS3, SOST, SOWAHA, SOX4, SOX8, SOX9, SP5, SP9, SPA17, SPAG5, SPARCL1, SPATA12, SPC24, SPC25, SPDL1, SPEG, SPIRE1, SPMAP2L, SPMIP1, SPMIP2, SPNS2, SPOCK2, SPOCK3, SPRED3, SPRN, SPRY4, SPTAN1, SPTB, SPTBN2, SPTBN4, SRCIN1, SRRM3, SRRM4, SRSF2, SRSF3, SRSF7, SS18L1, SSBP1, SSRP1, SST, SSTR1, SSUH2, ST6GAL2, ST8SIA1, ST8SIA2, ST8SIA4, ST8SIA5, STAC2, STIL, STING1, STK26, STK3, STK32B, STMN2, STMN4, STOML1, STOX2, STRA6, STUM, STX12, STX1A, STX1B, STX7, STXBP1, STXBP5, STXBP5L, SUCLG2, SULT1C2, SUN2, SUSD2, SUSD4, SUV39H1, SUV39H2, SV2A, SV2C, SVOP, SYBU, SYN1, SYN3, SYNE1, SYNGR1, SYNGR3, SYNJ1, SYNM, SYNPR, SYP, SYT1, SYT11, SYT13, SYT14, SYT16, SYT3, SYT4, SYT5, SYTL1, TACC3, TACR1, TAF9B, TAGLN3, TANC2, TAOK3, TAP1, TAPT1, TBC1D1, TBC1D12, TBC1D25, TBC1D30, TBC1D31, TC2N, TCEAL2, TCF7, TEAD2, TEAD4, TECPR1, TEDC2, TENM1, TENM2, TERF2IP, TERT, TESMIN, TET3, TFAP2A, TGIF2, TH, THEM4, THOC6, THRA, THRB, THSD4, THSD7A, THY1, TICRR, TIMCC, TIMELESS, TIMP2, TIPIN, TK1, TLCD1, TLCD3B, TLE2, TLE5, TLX3, TMA16, TMA7, TMCC1, TMCC2, TMCO6, TMEFF2, TMEM108, TMEM109, TMEM121B, TMEM130, TMEM151A, TMEM151B, TMEM176A, TMEM178B, TMEM196, TMEM209, TMEM229A, TMEM229B, TMEM243, TMEM266, TMEM271, TMEM35A, TMEM38A, TMEM51, TMEM59L, TMEM63B, TMEM63C, TMEM74B, TMEM86A, TMEM9B, TMIE, TMOD2, TMT1A, TMTC2, TMX4, TNC, TNFAIP8, TNFRSF13C, TNFRSF1B, TNIK, TNR, TNRC6C, TNS2, TOM1L2, TOMM34, TOMM5, TONSL, TOP2A, TOX2, TP53, TP53INP2, TPM2, TPPP, TPX2, TRAIP, TRANK1, TRAPPC9, TRHDE, TRIB2, TRIM2, TRIM23, TRIM45, TRIM46, TRIM47, TRIM48, TRIM59, TRIM67, TRIM71, TRIM9, TRIP10, TRIP13, TROAP, TSC22D3, TSGA10IP, TSHZ2, TSHZ3, TSLIG1, TSPAN11, TSPAN5, TSPAN7, TSPOAP1, TSPYL4, TSTD1, TTBK1, TTC12, TTC3, TTC9, TTC9B, TTF2, TTI1, TTK, TTN, TTYH3, TUBA1B, TUBA1C, TUBB2A, TUBB4A, TUBB4B, TXNDC16, TXNDC17, TYMS, TYW3, UBASH3B, UBE2C, UBE2H, UBE2QL1, UBE2S, UBE2T, UBE3D, UBL3, UBR3, UBXN8, UGT3A2, UHRF1, ULBP2, UNC13A, UNC5A, UNC79, UNG, UQCC5, USP2, USP32, UTS2, VAMP8, VASH1, VASH2, VAT1L, VCAM1, VEGFB, VGLL3, VIPR2, VLDLR, VPS13D, VPS26B, VRK1, VRK2, VSIG10, VSNL1, VSTM2A, VSTM2L, VSX1, VSX2, VWA5B2, VWC2, VWC2L, WDHD1, WDR44, WDR47, WDR62, WDR7, WDR72, WDR82, WFIKKN2, WIPF3, WNK2, WNT3A, WNT4, XKR4, XKR7, XKR8, XPR1, XRCC2, XRCC3, XRCC6, YBX3, YPEL2, YPEL3, ZBTB20, ZBTB4, ZBTB46, ZBTB47, ZBTB6, ZBTB7C, ZBTB8B, ZC3H12A, ZC3HAV1, ZCCHC12, ZCCHC9, ZDHHC12, ZDHHC22, ZER1, ZFP14, ZFP28, ZFP36, ZFP36L1, ZFYVE28, ZGRF1, ZIC5, ZMIZ1, ZNF181, ZNF185, ZNF215, ZNF25, ZNF367, ZNF436, ZNF484, ZNF510, ZNF536, ZNF540, ZNF555, ZNF600, ZNF624, ZNF627, ZNF697, ZNF699, ZNF713, ZNF726, ZNF732, ZNF804A, ZNF804B, ZNF81, ZNF821, ZNF843, ZNF850, ZNF853, ZNF90, ZSWIM8, ZWINT, ZYG11B
Column: Table_1.XLSX-DEGs_in_RSTS-Unnamed_7
Caption: Click here for additional data file

Paper: PMC8573106 (part 2 of 2)
